Paper: PMC3053213
Source: Rummagene, which extracts columns of genes from supplementary tables. Genes are given as human symbols even where the study used another organism, and not in the table's order.

Column: 1755-8794-4-20.nxml--Gene_Symbol
Caption: patterns were largely consistent with the patterns observed in the CardioGene discovery analysis (Figure **2**)  Validated genes x(32 genes, 36 probesets) with annotation information and gene expression patterns, as shown in Figure 2ACADMATP6V1HAXOTC14orf147C21orf2CAPZA1EPS15FLJ20534FOLR2FXYD7GK001HRBIMP4LAMP2LMNB1MGC3794NAB2NDUFB3OSBPL9PBFPCMT1PI4KIIRAD23BSEC22L1SMBPSRP54USP33VPS26VPS41VRK2YME1L1RAB27A
Genes (29): ACADM AGFG1 ATP6V1H CAPZA1 CCDC47 CFAP410 EPS15 FOLR2 FXYD7 IMP4 LAMP2 LMNB1 MARCHF7 NAB2 NDUFB3 OSBPL9 PCMT1 PI4K2A RAB27A RAD23B SEC22B SPTSSA SRP54 TM9SF3 USP33 VPS26A VPS41 VRK2 YME1L1

Column: 1755-8794-4-20-S1.XLS-Sheet1-Gene_Symbol
Caption: were found to be significant at FDR adjusted q-value less than 0.05 out of **1**  Additional file 1Supplementary Table 1. Initial 46 probesets identified in the timecourse analysis of the CardioGene samples  Click here for file
Genes (36): ACADM AGFG1 ATP6V1H CAPZA1 CCDC47 CFAP410 CHSY1 EPS15 FOLR2 FXYD7 GNAI3 GOLGA4 IMP4 LAMP2 LMNB1 MARCHF7 NAB2 NDUFB3 OSBPL9 PCMT1 PI4K2A PTBP1 RAB27A RAD23B SEC22B SPTSSA SRP54 TAF5L TM9SF3 USP33 VPS26A VPS41 VRK2 YIPF5 YME1L1 ZFAND6
